Paper: PMC9288051 (part 1 of 6)
Source: Rummagene, which extracts columns of genes from supplementary tables. Genes are given as human symbols even where the study used another organism, and not in the table's order.

Column: 13046_2022_2428_MOESM7_ESM.xlsx-Sheet1-200_genes_which_were_commonly_associated_with_super_enhancers_in_10_AML_samples
Caption: To identify genes correlated with super-enhancers in AML, we carried out H3K2**7**  Additional file 7: Supplementary Table 7. 200 hundred genes which harbor super-enhancers in ≧ 10 AML samples
Genes (130): FRMD8 ZFP36 PRDX2 KAT7 KMT2E LSM4 CIRBP TSPOAP1 MACF1 JUNB ANP32A FOXP1 NACC1 ORM2 MIDN SRGN CCDC200 GSE1 SUPT5H RPS16 ARID1A ORAI2 CSK ORM1 SH2D7 CYB5D1 RUNX2 STX10 THEMIS2 RREB1 AKNA IRF2BP2 FMNL1 SPI1 KDM6B PRKRIP1 ANXA2R RNASEH2A UQCRHL ATP5F1D SPEN MEF2D ZEB2 RTBDN CDKN1B PNMA1 MPO TBCC PLEKHG2 CDK6 NANOS3 ZFP36L2 MAST1 SAE1 KDM2A IQCN ARL4D MYBPC3 NAA38 CPLX3 SSH3 TBC1D2B RNF220 SLC25A45 TMEM106A PWWP2B TRMT1 HEMGN GRK2 RAB8A STK11 TRIR CELF2 RUNX1 PSMC3 GPR19 HOOK2 MED29 CHD3 CYP1A2 ZNF217 LYL1 TMEM88 ZSWIM4 HSH2D SUPT4H1 RHOF BEST2 CROCC CBARP SCYL1 TNRC18 MIDEAS GET3 PAF1 SETD1B ST3GAL1 PPP1R8 CHST11 POLR2J DLGAP1 PCBP1 RPA2 SLC35B1 EFNA2 VPS26A SUPT3H SMAP2 SPATA32 PLPP7 FAM174C LMAN1L PDE4C BICRAL ALKBH4 ANKRD13D IER2 LRWD1 ZC3H4 PGPEP1 FAM117A RIN3 PTMA INPP5A SMPDL3B MBP JUND APOLD1 FAM78A SLC39A13

Column: 13046_2022_2428_MOESM12_ESM.xlsx-HL-60-genes_bound_by_LYL1_at_its_promoter_regions_in_AML_cell_line_HL-60
Caption: in all three AML cell lines (NB4, HL-60, and Kasumi-1) (Fig. 7D, Supplementary Table **12**)  Additional file 12: Supplementary Table 12. Genes bound by LYL1 at its promoter regions in AML cell line NB4, HL-60, and Kasumi-1
Genes (1003): SLAMF1 GHDC COXFA4 SIDT1 HOXB3 LAPTM5 QPRT PRKAG1 SAMD14 SH3BP1 ACACA TREML2 LPXN DAP FSTL1 HECW2 TK2 NEGR1 CCDC149 SGK2 DCT UQCC1 PRDM7 WIPF1 CYP4V2 MITF GLS GLDC DNAI1 OR52W1 RRM2 EFNA5 TBCD SPTB MZB1 RGL4 PIK3CB UNC13B GPN3 PLXND1 VPS13B E2F2 UMODL1 MOB3A EIF4EBP3 VIM ITGAL ATP11A ANPEP PIEZO2 STK16 EDDM13 ABCA2 PRDM10 RPSA2 USP10 MTUS1 TMEM138 SLC12A6 ZNF124 ARRB2 GNG2 IL16 NSMAF PSD3 HTT HSH2D MS4A3 MBP EMILIN1 SMIM3 PDE4B ADD3 SPAG6 TTYH3 PTPRE RGSL1 SPG21 KLRK1 AKAP13 SPATC1 ADA2 HEG1 FIGNL2 NAV2 RASSF1 GRHL3 STAU2 APBB2 COX7A2L COL4A1 WT1 TIAM1 LMO2 RERE CDYL2 UBE2V1 TRABD GCA JHY TNS3 LCN6 LSM4 INPP5D PRKAA1 MERTK ACSS1 KRTAP16-1 ARL5C HTRA4 SH3BP2 PRKCD ST6GALNAC3 OGFOD3 LST1 FGD3 PHF11 GPT2 ESPL1 CD53 ALAS1 DOP1B VPS8 UBA7 GSG1 KAZALD1 PLD1 MECP2 ALK MAPKAP1 CAMSAP2 CHSY1 MOB1A CCDC22 PDP2 CARD8 CXorf65 FBXO38 ADCY7 CDC42SE2 ZNF107 FAM178B MCEMP1 LGALS9 IL17RA SMAP2 SLA GATAD2A SPTBN1 XRCC1 LRP3 RASAL3 ARHGEF2 CRYBG1 BCKDHA PIK3R1 LAIR1 MED25 ANKRD10 CANX SLC48A1 MARCKSL1 KRTAP4-8 NEIL3 NEK6 PLA2G15 GSN LCE3A MPP7 MS4A7 NDUFB9 SIRT7 IL13RA1 ATXN7 MARCO SLC4A8 FCGRT NLRP3 NLK LMNA SLC25A10 CYBB ITGAE SLC38A10 SLITRK4 SCGB1C1 CNIH4 TFAP2E TRAF3IP3 PPIAL4F P2RX1 VPS13D POU2F2 POLR1A ATP11B ARHGAP30 PTCH1 IGFBP7 PPIAL4H FRMPD2 ARHGEF25 TGM5 EMB MYB ADORA2A SH3TC1 C1QTNF4 SLC17A9 EFEMP2 PTGDR CEMIP HOXA3 EYS KLHL6 MTSS1 ERLIN1 ADGRE2 ENTPD7 KLHL41 FOXP1 NAV3 RAB31 ACACB OLFML3 CNTRL SIGLEC12 NUP58 TSPAN18 DNAJC10 PDXK PEPD HELZ2 TRIB1 TM7SF3 IFT57 RBM33 GTSF1L TSHZ3 RGS3 VSIR RUNX1 HYDIN CHCHD6 THEMIS2 SNX27 SETDB2 SERPINA1 CCPG1 ZNF792 NAGK CYB561 GPN1 IRS2 SPDYE10 CST7 CYTH4 PPP1R15B ANKRD44 USP15 STRN KDM4C PLCB1 MRPS15 RPGR RNF144A MAP1S TSPAN14 HOXD11 FMNL1 MMP1 KCNJ5 MDM4 TRIM14 CSGALNACT2 FGL1 METTL9 AIFM2 UXS1 USP3 LIMS1 VGLL4 DOCK8 ZDHHC3 ABCA13 TPM4 SGMS1 AZI2 CDA IP6K3 PAQR5 DENND10 SMIM35 TENM4 INSC POLE TTC7A ERO1B FRMPD4 MBNL1 RAB24 FGFR1 ST3GAL1 F2RL3 TTC7B ACSL3 CDK19 TVP23A ASCC2 MGLL ACKR2 LAT2 LRP2 MGA BCL3 TMEM273 NUDT7 ARMH1 GMFG RAPGEF1 ERLIN2 GRAP2 SRBD1 ELMO1 DOCK5 LRMDA KLHL2 LAX1 GALNS GMDS TOX2 ZCCHC7 ZMIZ1 CHST12 CORO1A FCGR1A TACC2 NCOA3 IL1RAP ABCB4 MCF2L2 CDK9 A2M OMA1 GYPC FAF2 KCNN4 ZYX GSAP PHC3 ATG7 TXLNB RHBDF1 SP110 FGR NCOR2 KIF25 SCAMP2 TMEM154 RAD51B MEF2C NUBP1 CNIH3 SLC23A1 CD36 KARS1 CDC42EP3 SIPA1 ACOX2 RPH3A PLEK PPARG CD300E ZCCHC4 HHEX IFNLR1 ANKMY1 LONRF1 CCND3 RBMS2 H4C15 UIMC1 DYNC1I2 TM6SF1 NDRG1 SLFN12L FIG4 SUCNR1 CLTC SPDYE14 UPB1 RDH5 IL18RAP USP6NL RFX3 PLD3 WDR81 KIAA1614 NPLOC4 PPP6R1 ANKRD22 KANK4 WDR70 GRAMD1B C1orf105 VPS53 LDLRAD4 SIGLECL1 NUP85 PNO1 XIAP QSOX2 PPFIBP2 TRAPPC10 PSMA7 PRDM15 TGFBR2 TACC1 SSBP3 NCF4 ZNF575 KRTAP4-11 SACS SMAD3 TP53BP2 IL1R2 FGGY MYO1G LUZP1 WARS1 SACK1F FERMT2 DENND2D MAN2B2 DOK3 H6PD ZNF517 LTB4R ITGA4 ZNF688 MAP1LC3B2 SYTL3 WTAP KDR PLAC8 ARMC5 RPH3AL SHF CPXM1 SIN3B DNAJB12 SNX10 HNRNPM CAPZA1 RILPL1 PPCDC SIRPB2 CDKN1B LIME1 FBXO25 ZNF217 PRAM1 CACNB1 LMBR1 TMEM267 BRWD1 PGM5 SAXO5 PKM ERN1 SWAP70 BNIP2 NINJ2 NAP1L1 SGPL1 ADARB1 SLC38A12 GNB5 TGM6 SAG FBXO31 MAP3K3 SEMA4C ZNRF2 POR DENND4B PLCXD1 KIAA0930 AIM2 ACAD10 ST3GAL6 TCF12 NDUFC2-KCTD14 CAT COX8C SEMA4D CCDC33 PPIAL4G SIRPB1 PROK2 SSR1 ERG NUDT5 CXCR5 CD82 PSTPIP2 STX1A PPIAL4C KDM5B PHF24 LHFPL2 SLCO3A1 ADAM17 GLIPR1 CALR RARA ADGRE1 IGSF10 DAB2 CD34 CEACAM21 DBF4 GNA12 GPR141 IGF1R THAP1 GPLD1 SASH3 VANGL1 CHCT1 INTS8 TBL1X PNPLA6 CD22 NDST1 POLA2 TRPM2 EPB41L3 ACTN1 TNRC6A ARHGEF3 PIK3CG ITIH5 INPP4A TIPARP GAB1 CAMK2G NSUN5 DHRS7 LGALS8 TMEM163 RGS18 M1AP CARS2 TNFSF9 BSDC1 ITGB2 H1-3 ZSCAN31 OR4M2 ZNF19 TRAK1 PTAFR SORL1 ASH2L FCRL2 RFFL CFAP61 RNASE6 PHACTR3 VILL ANKRD28 LRCH1 GRK2 EGF IL1B DAGLB DNTT SMG6 AGTRAP RBPJ BTBD19 PPTC7 SKIC8 RUBCN IARS2 MAP3K7 CLEC2A HBEGF ZNRF1 AKNAD1 KLHL22 CELF2 IRF8 ARHGAP25 LCP2 SERPINB2 SETDB2-PHF11 TMEM239 CDCA7 MAFG GZMH HSD17B12 COL15A1 RFTN1 IDH2 ATP6V0A1 ANXA2 FCAMR MORC3 NUDT16L1 MARK2 PLCL2 ARHGAP4 PFKFB4 MAN2B1 PSTPIP1 ERCC1 BIN1 NIBAN3 TAOK3 METTL8 FOXK2 KLF6 SLC2A5 ITPKA ADAMTS9 THADA ARHGEF10L ALOX5 ELK3 CEP63 PRL LGALS3 PPM1F TPM3 MAST4 S100A11 APBB1IP RNASEH2B ANKRD11 SLC22A16 ARSG PPIAL4A CTNNBIP1 LYVE1 CAPNS2 RIN3 ARHGAP22 RCBTB2 AMT IL19 NFE2 KCTD5 SCCPDH NLRC5 RXRA BCL11A NIPAL2 TBC1D10C OLIG1 DNAH14 ZNF587 GZMA SKI C1GALT1 FPR2 PRDM2 TOGARAM2 MTHFS CAPN14 ARAP1 SH3KBP1 RGCC ANKFY1 CEP120 TG FAH COX11 SLC22A15 ABHD5 MFAP4 ADTRP ASB13 DRC8 ADAM9 IKBKE NT5C2 MIA ANKRD13D TFEB SHH MKNK1 RHEX ARHGAP8 MRPL34 NMNAT3 ZNF595 ACSM3 LTBP1 C11orf21 EXOSC10 DENND3 MYO18A FCGR2A METTL22 PRKAR2B ANXA6 PPP3CA GNAS CUEDC1 ALOX15 CPNE2 MYH9 CCL1 CYP11A1 PPP2R5C PFKFB3 EEPD1 PHF20L1 TMEM72 MAP3K7CL S1PR3 ACOXL ADAM28 FHIP2A CD55 PPARGC1A AP1B1 BCAS3 DCSTAMP DENND1A PSMD1 MAD1L1 DGKD RASA4B PHC2 DPYS SBF2 PRR5L SLC20A2 ADGRE5 RUSF1 COLQ SPI1 UPK3BL2 SLC23A2 STYK1 YWHAB IFNGR2 UBASH3B CD300A SH2D6 CCM2 S100A9 MAP4K4 FBXO9 NT5DC3 GPR150 TSNARE1 DGKZ SPIDR OSM NBPF1 ANKH RNF149 SHE CA6 LYL1 OSBPL10 CD244 IWS1 SCN8A TMCC1 RCSD1 IMPA2 NAIP RAB27B ADGB PDHA1 ADAM8 MSRB3 MATR3 DOCK10 GABPB2 TMEM94 SAT1 HDGF ZNF395 ARID5A IFI16 EFHD1 MYO10 DUS2 SRSF10 OCSTAMP OR1E2 PCOLCE2 ARRDC1 PRKACB IPCEF1 MS4A4A IL1R1 FKBP1A MUCL1 SLC51A CCDC136 TBC1D14 C2orf42 SGK1 CITED4 TYRO3 COL28A1 RAPGEF4 CPE PLXNC1 EVI2B TSPAN16 CMC1 ZNF821 F12 TGOLN2 P4HA2 FPR1 MARCHF3 DYRK1A CD226 C14orf93 NAPSA DNMBP BPI ADCK2 NFATC3 TOR1B YES1 STIM1 ANP32A TRIM55 HMGB2 GPI TENT5C TMC6 PLCG2 OPTN ATG13 SEMA6A CEBPG P4HB PPIAL4D ESYT1 ACSL1 STARD13 PTK2 CRADD PPM1K ELAPOR1 NHSL1 SEC22B KLHL23 GAPT ZC3H12A PRTG EVL IKZF3 PPP1R18 PTDSS1 PLEKHA7 C20orf203 ITGAM RAB27A TBPL1 BPIFB4 ITPRIPL2 CREB3L2 SUN2 CHD9 RPS6KA1 LILRB1 DIP2A GNA15 GATD3 PKNOX2 INTS9 PCYT1A VPS37C LIMS4 ABCA9 EFHD2 FUT7 SLC8B1 DMWD COLGALT1 GPR137B USP32 DCAF12 PNRC2 SCGB1C2 SH3PXD2A RGS20 PIP5K1B HCST TRIM38 CBFA2T3 NABP1 ZC3H4 PPP2R2A UBAC2 SIK3 HPCAL1 FHL3 SYT17 PTPN22 EDEM1 NRG4 DUSP5 RTN4 NHERF1 MACF1 SORCS1 SYK GRAMD1A CTSD UGP2 TSEN2 F10 SPECC1 STOM MFNG PITPNM2 XYLT1 ABHD12 RUBCNL TMIE ARHGEF18 CAP1 EFCC1 TGM2 FAM151B ARHGAP17 BCOR PCDHGC3 SPAG17 TAB1 AUNIP RNASE2 CR1 TNFSF4 RIOX2 SERPINB13 ATP13A2 MMP8 MPG LPCAT1 MIDEAS MICAL2 KHNYN DEF6 MGRN1 PRMT7 ZNF438 NUP210L KDM1B GCNT1 JADE2 HOXA9 SLC25A37 ZNF286A RALGDS DYSF GPRIN3 PNPLA2 ENC1 PLPP3 PLEC INPP4B BTD LGALS12 PCED1B GAS7 TYROBP KMT2E PPP1R27 KCNAB2 ZAR1L FCRL4 RAB37 DCPS IL10RB CXCL8 TTC38 TMEM217 ACOT11 FYB1 MIS18BP1 FAS SCTR SPP1 CD276 MYEOV PC PHF19 LAMB3 FNTB UACA

Column: 13046_2022_2428_MOESM12_ESM.xlsx-Kasumi-1-genes_bound_by_LYL1_at_its_promoter_regions_in_AML_cell_line_Kasumi-1
Genes (1876): CDCA7 ACOT11 CENPC DEAF1 PTTG1IP PPP1CA MAD1L1 IL1RAP SYNJ1 RARA JAK1 HBEGF PADI3 TM6SF1 BCDIN3D UBE2D3 ARSG SPIN4 MTO1 AOAH BORCS5 LY6E POGZ RPS6KA1 IARS2 CCNT1 COXFA4 SERPINA1 PRKCD RPS6KA2 ARID2 GALNT6 SDAD1 IDNK ARHGEF6 ERG SLC25A37 HECTD1 FAM53B IL18RAP SLC66A2 MLXIP PFKM NAA38 IL16 P4HTM ABCA7 GGA1 S100A9 REEP4 BAHCC1 APBB2 CEP63 GRK6 CC2D2B SPDYE14 HHEX CYTH4 ATP6V0A1 AK1 LAMB3 ARHGAP1 GAPDH HSP90AA1 PPIAL4C CCDC25 ERLIN2 SHANK3 TMIGD2 HHLA2 NAE1 DOK2 MEF2C CTDSP1 ACSBG1 ELK3 ZNF773 TBC1D7-LOC100130357 STING1 MOV10L1 PSMC1 NDUFS8 RD3 SH3BP1 CNPY3 VPS53 APPL1 IFT57 EGFL7 LCP1 RFTN1 FHIP2A NCF4 MSL2 NUDT7 HCST MCF2L2 GNA12 CD164 ZMYND8 SULT1C2 STRA6 BCLAF1 CAMLG BIN2 PPCDC CSF3R PFKFB3 UNCX USP7 IGF1 SPRED2 ACOX2 KMT5A KARS1 TBPL1 VGLL4 RPS19BP1 NUDT6 MYB SLC22A13 RASA4B ST3GAL1 OARD1 DEF6 RXRA ADORA2A PICALM SIAH1 GRAMD2A UBE2J1 SYNPO2L RNF4 PPIAL4A RPUSD3 CD200R1 MTMR9 P4HA2 IL1B RHOC DUS2 TACC1 PDXDC1 KCNQ1 ALOX5AP ATG13 ATP13A2 VCL ARMC5 DENND5A UBE2H PLAUR HVCN1 NIBAN1 NCOA4 YTHDC1 RAP1GAP2 CARD19 SPEF2 MRPL53 VTA1 UBAC2 GALNT7 LFNG IL9R SSH1 LAIR1 LRRC41 CORO2A CTPS1 GP9 LRRC47 EIF4ENIF1 CNNM2 VIM ERVK3-1 GOLGA5 RASGRP4 GRAMD1A NSUN2 ENC1 PROCR CFAP161 HSP90B1 FERMT3 CSK FBXL17 COL15A1 TDRD9 IL17RA RRP15 HSD17B12 SNX3 PAPOLA MOB3A ZNF107 LIMS1 PXYLP1 BID CD34 LIG3 RASSF4 ITGB2 NUDT5 SVOPL HLCS RAB27A TBC1D2 UQCRH PRMT7 NADK2 ZNF821 SLC8B1 RNPEPL1 DHRS7 RSPH14 EVPL MRPS27 THRAP3 SLC16A7 MED25 TSEN54 TRAK1 MLH3 CD82 TCHP CDKL1 PARVB SIGLEC9 COQ2 SDHAF3 ZC3H4 RHBDF2 TOM1 SLC16A3 LHFPL2 CKB SNU13 H4C15 ANAPC5 PEX16 NRG4 ECT2 COPS5 RGL4 COG8 REXO4 TOX2 MAP1LC3B2 HOPX F2RL2 TCEANC2 ATP2B4 ADAT2 PIK3CA ANKFN1 SRSF10 KCNMA1 VAMP8 CAPG ACOXL USP3 CLCNKB FUT2 TBL1XR1 RUNX1 BSPRY DPYSL2 TRIQK CLN3 MALT1 C1orf105 KMT2E MYL12B RNASE2 TAGLN2 TRABD SYNE3 NUP210L UTP11 PECAM1 SMG5 IL1RN PTPA ITPR2 NCOA3 GNG14 TIPE1 UBFD1 LAMTOR1 GPD2 SYNJ2 ZDHHC24 NDRG1 PTK2B CDK2AP1 DYRK1A NBPF11 NBR1 MSI2 CYBRD1 GFI1 SH3RF1 MAPK14 SDCCAG8 SPAG8 FBXO41 RLIM REST GMNC RAB11FIP4 TRAF4 FOXK2 DENND10 TMCC1 ACSL3 APOBEC3D EFHD2 CFLAR OGFOD3 HDGF TTC28 BCL2L13 ZNF33A RASGRP2 MS4A3 MELTF RNF144A RSU1 SH3TC1 PIH1D1 ARF1 TSPAN14 CASP10 THUMPD1 RASGEF1A IDH2 G3BP2 MROH1 RALGAPA2 RALGDS ERBIN CRY1 C1orf74 TTK RBM20 DAO DHRS9 CORO1A YARS1 MYL12A TBL3 ITGB5 MTSS1 SEMA4D DEDD PSEN2 LSM4 GRIFIN GNPDA1 PGM1 CLIP3 RAE1 SCN1B NLK M1AP HIF1AN SACS PSTPIP1 ELF1 LPXN RNF44 TOGARAM2 LACTB2 SLC38A12 CPT1A MAST4 XAF1 GRB2 EFHB SLC22A16 KLF6 TPM1 TSPAN16 SEPTIN9 APOBEC3C GFOD1 NT5DC4 CD276 SPDYC TRAF3IP3 STAB1 SCAMP2 GPN1 PCBD2 FDPS RPS27L NFE2L1 CXCR5 DCLRE1C PAX8 DOCK11 GAD1 ABI3 FLNA CHPT1 THUMPD3 SEC14L1 C2CD2 ARMC7 MARCHF2 GRK2 INAVA SLC27A5 GCSAML STK10 PACSIN2 HMGCL CAMP AGPAT3 GNAI2 ARHGEF12 PER1 SPACA9 KLHL23 SPINT1 AFAP1L1 PPFIBP2 RFX8 IGFBP7 VPS26C ISCA1 PPP1R15A COA1 GSE1 ARV1 RNF215 NT5C2 ORAI2 BCOR TLR1 TMEM212 AMN1 ZNF827 SIRPB1 CA6 ZNF792 PIK3CG PI16 PPIAL4G CORO1C EVL ERLIN1 METTL22 TRIM8 MED14 GPR146 OR52W1 SFSWAP SLC17A7 TTC38 STK40 SKI FIGNL2 SCPEP1 TMBIM1 QPRT ANKRD28 MGLL EIF2AK4 SPDYE10 KAZALD1 CD46 RAB43 TYROBP SPPL2A LRRC70 GPX1 DGKZ RBM17 IL21R SEMA6B DIAPH1 UQCC2 PSD3 LPAR5 ZCCHC3 CHIC2 GHRL SRGN NCF2 CHKA RSL24D1 GPI MADD UBOX5 TENT5C CYFIP2 STX1A CSF1R ST8SIA1 CCDC136 UBASH3B ASB2 DLGAP4 STARD10 EMB PIKFYVE SLC30A7 ITGA2B CBFB ARHGAP24 S100A11 ITGAM SH2B3 METTL9 DOK3 PYROXD1 STMP1 NUB1 B3GNT5 MX2 HK2 RASAL3 PLPP3 MCFD2 ETV6 ZDHHC3 ETFRF1 ZNF165 SLC35H1 MYH9 GPT2 MGAT1 SLC1A4 PLCXD2 DUSP22 NUDT9 FBXW9 ARRB1 CIMIP4 GSAP LIG1 MYO1B DIPK1B CHCHD5 ANP32A RBPJ PIEZO1 SLC35E1 H4C4 MLEC BMS1 DRC7 MAP1S PLCL2 PPIAL4D ATP5MC2 PLSCR1 IL10RB AVIL CHSY1 GAB1 ITM2A CLASP1 H6PD YBX3 FGGY XIRP2 ICAM4 VAMP1 MAML3 DCP1B SPG7 SIAE CDV3 SENP1 ABCB9 GHDC RPL37 COPS7A ACACA PPP1R18 SLC67A2 MS4A7 FKBP7 ENTPD6 UNC13D ASIC1 SASH3 MARK2 TNFSF4 DRAXIN TOPORS MTUS2 ATP6V0E2 NT5E PACS1 KCNMB3 PPM1B RNF145 ASH2L UMODL1 MRTFA CCDC88C MAGIX BOD1L1 RNF139 PGLYRP4 TTYH3 ESYT1 CLCN3 HMGA1 MAN2B1 TOP1MT RAC2 ZBTB17 BIN1 NFE2 LMBR1 ZNF24 PEX2 SMIM30 AKAP7 ANKFY1 DMWD PTP4A2 SLFN12L GABRR1 PLEKHM1 USP33 SLC27A6 TF PPAN-P2RY11 CABIN1 ERLN DPP9 SETDB2 PRKD2 CSNK1G2 PIK3R1 SLC48A1 SGSM3 PPP2R5C TRIM7 MZB1 ZDHHC4 DAB2 ARMH1 MYO1G COLQ KLHL28 GPR65 LRP3 PLA2G15 NR4A2 ESRP2 MRTFB ST8SIA4 LATS1 C11orf24 SIGLEC8 SCNN1A MLC1 PDE6A CD96 GPR68 GLG1 CECR2 TBC1D10A NMB AUNIP LASP1NB TAPBPL APC2 SYNCRIP RBMS2 GPR84 TMIE CARHSP1 IL31RA ZNF521 ITGA4 RHOG SCML2 TNFRSF1A VASH1 UBC AP2A2 RGPD1 TTC7A FBXO22 SLC51A AFAP1 SIKE1 SPN PPP1R35 FBXO11 IFI16 B3GALNT2 ASNS HES1 MIER1 NIF3L1 SPPL2B WDR70 PROX2 TMEM72 MYO1F SDE2 ZNF786 ADGRE1 CDRT4 XXYLT1 LBR PDCD4 ABT1 SIRPB2 SIPA1L3 SH3BGRL3 RHOQ DUSP5 ANXA7 VAT1 AFTPH VSIR DENND3 FKBP4 PLEC MYO19 CD53 BRI3BP TFAP2E TMEM64 KCTD5 RFX1 KDR TMC6 DHX9 IQGAP2 F2RL3 TSPAN18 SRBD1 TMED10 HECW2 ANXA2R CFAP97D1 ARID5B TMEM239 ARL5C CYTH3 RPN1 PPIAL4H PRR5L AP1B1 NFE2L2 NADK CHCHD6 DOCK8 TRIM41 TGFBR2 MARCKSL1 RRAS ARHGEF18 ARHGAP45 RNF168 CCDC159 MBP CLEC5A SAMD4A PTPN7 PAFAH2 CELF2 EPB41 LST1 GLRX NFKBIE SEPTIN8 GATA2 ABCC1 USP4 SYNRG AFF1 MTFR1 RBM28 PRKACB S1PR4 CRACD CNBP ALG10 AVPR2 TNRC18 ST6GAL1 STAG2 POLR1A PIP4P1 ST18 CD3E LAPTM5 RHEX CD300A SAG IPCEF1 RAB11A ALG10B KLHL22 LYL1 KCNQ5 MALRD1 SDC3 ADGRV1 MYEOV FKBP2 S100A4 PLAAT5 P2RY10 CCDC57 OR1E2 COPS4 LGMN PGD ZNF787 CDH23 ATP5MJ ST3GAL4 ICAM3 MIS18BP1 NUCB2 ARID5A B3GNT2 RAB29 IER2 LONRF1 NTNG2 FCGRT DENND4B SIN3B SPNS2 MS4A15 GAPT NUDT1 SMARCC1 RHOXF2 MAP3K6 RILPL2 ACRBP MAP4K4 PPP1R9B RCSD1 MCC CLDN19 TECPR1 ADAP1 CUEDC1 RNASE7 NIBAN2 ZNF575 CYTH1 CLCN7 RASGEF1C ELN PRR5 LHX6 CRELD2 ADARB2 LIMS3 EPM2AIP1 NCKIPSD UBXN10 AGAP2 CMIP RPS3A INPP5D HAX1 PLEK2 CDK15 SUN2 RAB7A ITPKA ZMIZ1 FNDC3B RASA3 LAMB1 GOLPH3 PRPF38B ZNF143 MRPS23 ALG1L2 CACNA1C ZNF564 PARVG EPS15L1 BTBD2 WBP2 TMEM44 CLMN HPCAL1 NLRC5 RFFL LLGL2 DNAJB14 COLGALT1 PRKRIP1 EMILIN1 KRTAP4-11 VAC14 MMP11 ID3 RPL36AL LRRC23 PIR SPATA31G1 ANTXRL ABCC5 RASSF5 TCHHL1 ULK4 LAT2 DUSP3 LAMA2 YY1 ZNF710 CYGB PPIAL4F SUSD1 FNDC11 GNB5 TERF2 IKBKE VPS36 CHLSN S100B EHD1 PML OR4D1 MEMO1 CRBN TP53I3 FBXO24 LMAN2 REXO5 IDS CNR2 PPIB AKNAD1 ACY3 SLC45A4 ATG16L2 FTSJ3 IGLL1 INSC CCDC22 ZNF451 C12orf42 HSD17B11 RACGAP1 DCT STOM CMTM6 REPS1 TRIP11 GATD3 SPATA25 CGAS SFR1 LRMDA UBA7 CNIH4 AREL1 GADD45A ST6GALNAC3 STXBP5 CLDN14 NAAA CD55 CTNNBIP1 FCHSD2 CPNE4 CALM1 SMAD3 PDXK SGTA PCYT1B PLD3 MFAP2 POGK STRN4 TPRKB KCNK5 CNOT10 MAPKAP1 SLC35E2B CYB5R1 ZNF598 PLEKHA7 INTS13 ANXA11 C1orf162 PHF20L1 MFAP4 CD6 LGALS12 RIN2 ABCC8 NDEL1 C18orf21 SMARCA2 GALNT3 LNPEP TREM1 RMDN1 ATAD1 FAM107B HNRNPM ORAI3 ABCA2 RERE SGK3 FNTB CDYL2 AIG1 ABCB1 SLC66A1 SSBP3 TP53BP2 RCC2 CHST11 EXOC6 ANXA8L1 MAD2L1 DUSP1 CTNNB1 SAMD3 SLC38A1 MGRN1 PPP3R1 NTMT1 CDH5 BCAN C1S GZMA ADRM1 CHRM3 RAB44 SMAD1 AFMID TFIP11 CBFA2T3 OLIG1 VWA3B VASP POLE LGALS1 MRPS18C IFT22 WASF3 USP6NL PLEK TMEM53 USP34 MAPRE2 DHTKD1 RBL2 COG4 PPP1R27 MRPL38 P2RX1 GAR1 RGCC ATOSA ZNF556 PRKAG1 CD300C SLCO4C1 SPI1 CTTNBP2 ABCG1 RELT ZBTB37 DNAJC9 HEMGN CEP57L1 RGS18 LMO2 ANPEP TBCD CPA3 PRICKLE1 ATG7 LUC7L2 EMID1 H4C13 RTN4 CD48 FHIP1A PITPNC1 SELENBP1 RILPL1 ERO1A ZNF101 PRG2 RGS10 KL SULT1B1 MORN1 SMAD7 LIMS4 N4BP1 SH3KBP1 EXOSC4 XPC C9orf43 MFSD2B IL40 THAP6 CRPPA ITIH5 C4orf46 NINJ2 PFKP MRPS15 SAP30BP CCNL1 FMNL1 DOK4 CXCR3 ARHGAP21 SUCNR1 MDP1 FOXO3 CAPN2 ANKLE2 ARVCF DDX3X SLC14A1 SYN3 CCDC149 QTGAL YES1 RPS17 UBALD2 RASSF2 NIBAN3 ADAM17 TBC1D31 TRRAP ZAR1L RIN3 RAB24 DUSP6 GAPVD1 CCP110 KSR1 PLAGL1 SVIP DHCR7 CDKN2AIP MDC1 TECR ANKRD11 SIGLEC12 TXNRD2 RAPGEF1 H3C12 PSEN1 TRIB1 ARL11 LITAF MICOS10 STAP1 ATOSB SV2B CTSC JUP MED11 TBC1D10C SLC25A16 NAA16 SCYL1 PRXL2A IRF5 MGAT5 PSD4 EPS15 AMPD2 GBE1 TWF2 GGT1 CUX1 FTH1 XRCC1 TAL1 SLFN14 SLC25A24 GRAMD4 BTBD19 RAB37 SIRT1 P2RX7 ARHGEF2 CYBB LIMD2 METTL8 ZFPM1 ZNF44 NEK6 ARHGEF1 WDR1 TMEM178A HMBS TMEM123 CD33 ANXA8 ADGB ADCK2 CHAT UBAC1 ABCB8 PNRC2 COG1 TMEM41B EFNA5 TEC SLC1A5 PRKAA1 GPX4 SCAMP5 TEX264 PDE4D PDE4A KRTAP4-12 RNF166 SLCO3A1 NDE1 TPT1 ODF2 MGAT4B SLC25A10 PRDM11 POLA2 PCK2 BPI TGFBI CDK9 MT2A TNFAIP8L2-SCNM1 SEC31B HDAC6 IARS1 OGT ATP2A3 ELAPOR1 GPBP1L1 IL17RE GLS BCL3 BSDC1 UBE2V1 NRP1 RFX2 CARD8 TMSB4X ITGB1BP1 ZMYM2 NFX1 TK2 DBNDD1 TMEM94 SCFD2 SLC33A2 SEMA4A GPR141 RNF125 HSH2D KIAA1586 CNIH3 AIM2 MIDEAS GAS7 PHF20 PCIF1 P2RX4 MTF2 GRAMD2B TRIM38 FAH PDE4DIP SYNGR1 LILRB1 STAT3 TGS1 ZNF276 PRKAB1 LDLR JARID2 ADGRE5 SLC38A10 H3C14 GYPC RAB33B MAP3K1 CACNA2D4 INTS4 ZC3H12A EXTL1 ADD3 CCAR2 BANP H1-3 FGL1 AMPD3 PPM1A SKIC8 CLIC4 CDK5RAP3 CHST12 POLR3E FKBP8 GMFG PTK2 EMC9 ACCS LDLRAD4 GSG1 DIP2A LAX1 ACSL6 ST6GALNAC6 IFNLR1 NMRAL1 RPS9 GUCY2D SIDT1 KLHL21 CREB3L2 USP36 PLCG2 TXLNB BAALC ZBTB45 ADAM28 EIF3C FKBP1A MEF2D FCGR2A SH3BP2 USP49 M6PR NOS3 RICTOR TIPARP SLC18A2 SLA2 SLC38A11 EBPL IFNGR2 GSN SBK3 MIA RUFY1 ARHGAP22 FLI1 MICAL2 GIT2 DAGLB AHI1 MYLIP DGKB NHSL1 MSRB3 RIPOR1 CPNE2 LOC391322 ZNF175 IFITM3 ACAD10 FSTL3 NSFL1C NBEAL2 ARK2N NHERF1 TMEM131L CLTC KLF1 RPS29 FPGS MVB12A RAPGEF6 SPINK4 ROGDI GBA1 SAMSN1 LEPROT TMEM87B SDC4 KIFAP3 C16orf54 KAT6A CAMK1D ZNF79 INTS6L PTAFR PIBF1 ACKR2 C2orf42 CHM PIK3C2B CCL4L2 SMG6 SPNS3 DNAH14 TBKBP1 IL13RA1 ANG PITPNM2 RCOR1 CCDC33 TTC7B ENTREP2 ATP2C1 STRADA PJA2 PDE4B LDB1 LRBA EDDM13 ALAS1 WT1 KLRK1 BLK MRPL34 IFITM2 BEST1 POLR3B POLR2E ZNF850 MED15 SCUBE1 CTSG TPM3 TMEM38A PRSS57 MIGA2 PDE8A PTPRE NBN EFHC2 ADCY7 TREML2 CXorf65 MIB2 TMEM63A SGMS1 CAP1 RGS2 TFEB AMZ1 MTMR4 ARAP1 PLAC8 PIGV APPL2 IL6R MAP3K3 RGS14 MIA2 XBP1 RCBTB2 ACTB OSBPL5 ZNF334 FKBP9 SSBP4 KRR1 HNRNPA3 RHOH STAT1 NFAT5 MFNG PLAU INTS8 SLC9A5 LIMK1 ARHGAP4 ALDH1A2 CHCHD2 FBXW2 XPNPEP2 PTGDR TNRC6B DYSF EEPD1 GLIPR1 TADA1 WDFY2 CDC42BPB GCNT1 LCOR ID1 RNF213 SMIM35 PRKCH RNF19A KLHL6 EIF4E NAT8 CHCHD1 TAPT1 MACROH2A1 CALM2 ZP3 RASSF1 SEC22B PCSK6 TMEM154 TAF10 NSUN5 NBPF12 SLC17A9 ROCK1 SIPA1 SH2D2A ANTXR2 SYT15 OPTN ZNF595 STK4 ZZZ3 TRAF6 USP50 MYO18A CYP2E1 A2M THAP1 PDLIM7 OSM PTPRG MOB1A YIF1B NDUFS5 CCDC86 GAS2L1 GNAI1 ASCC2 ZFP64 FCGR1A FGR GNAI3 CD244 AKNA SWAP70 C3AR1 AGTPBP1 RPL22L1 PRDM7 RYK CEBPE CTSE APOBEC3F RNF149 CALR MILR1 ADA2 ANKRD13D PSMD3 NFATC2 RPL19 DNAJC1 OCIAD1 FAM117A RAD52 ODAD1 HIVEP3 IL4R NFKBIZ ELMO1 NCOA7 ADAMTS3 ANK2 IGF1R CTHRC1 TMEM129 PLCXD1 PRAM1 TSSC4 GPN3 PPP6R1 PPHLN1 UBR4 RNF14 KCNN4 ZNF512 PPP1R16B KCNAB2 TPM4 DDX27 PLXND1 TSNARE1 BHLHE40 SLC25A28 SLC39A13 PIK3CB SYTL1 CEP85 CAMK2G PCCB RRM2B PTCH1 CXCL8 RAB8A SLA BBIP1 SSH3 NSMCE1 CCND3 HEMK1 LUZP1 SPAG4 LTB4R SF3A3 ANXA3 FAM234A CDC42SE2 SORL1 MICAL1 USP15 NDUFA2 BICDL1 SPRY2 GALNT9 CEBPG MAP3K8 XYLT1 COP1 DGKD BCKDHA UPK3BL2 MDM4 C16orf95 ISG20 ARHGEF7 WDR37 DROSHA RSPO2 EHD2 MTG2 VAV1 H4C8 LYG2 SNX27 HDC COL4A2 C20orf203 SHE PIGQ ITLN2 ORAI1 GATAD2A CLEC4E KIAA0586 CRIPT PPM1F ZNRF2 H2AZ2 P4HB NFASC LRCH1 LMNA SPTBN1 PPTC7 TNFAIP8 ALDH16A1 LYVE1 FBXO38 TPD52L2 H4C5 IL3RA TRIM63 C1QTNF4 PBXIP1 TRPM2 CLINT1 JAK3 MARK3 C21orf58 DCAF12 TM7SF3 NABP1 ATP9B NCOR2 FHL3 PTGDR2 SAT1 USB1 GPR137 FAM32A TG CASP8 KIAA0408 LTA4H PTPN6 TMBIM4 H4C9 CREM ZSCAN31 KAT8 ADAM11 GSTM2 SLC17A3 CHD9 TNFRSF10A NLRP3 SLC16A5 AMT PLCB3 PXK LOXHD1 FOXN2 USP21 GNA15 AGTRAP CXXC1 MFSD2A CAST RNF130 FBP1 MAP2K3 UBLCP1 RREB1 PRODH2 GNG2 PNKD ETV1 NUDT15 ST3GAL2 CST7 CTSD ABLIM3 PILRA TRMT6 SLC39A3 C12orf76 SPECC1 SIK3 ARRDC1 MISP3 TPP2 S100Z BTRC LARP4 NT5M STYK1 FBRSL1 F10 CAT SMIM13 CNKSR3 SNRPB PHC2 SELENOH SIGLECL1 ZBTB16 COX7A2L SLC39A8 HEXB CEP85L ACSL1 CDC14A HYLS1 D2HGDH HSF2BP CCM2 ZNF497 ST7 SLC2A14 PHF19 GGA3 MATR3 JADE2 ADAMTSL4 MBNL1 NOL4L ADGRG5 FAM227B HERC1 FURIN ARHGAP25 NCAPD2 NSMAF IRGM HK3 MARCHF6 ADAM8 VPS13D DAAM1 TFAM TRIM14 MPO APBB1IP ANKRD44 PTPN22 STAU2 LARP4B PDZD7 SPAG5 TEAD3 BCR CUX2 TES FGFR1 CDC42EP3 CIITA RPTOR EMC8 ZNF384 CASP7 SLC43A3 PLCB2 APOBEC3G THEMIS2 CERS2 POLR2H MPHOSPH9 SLC26A11 ACAA1 RBM33 SLC39A4 SMARCD2 FOXP1 PRXL2B FAM78A P2RY11 DACH1 SLFN13 FYB1 GM2A ARID3B AHNAK CCPG1 DENR ARHGAP12 CPT2 UBA5 ZNF718 TRAF1 SMIM14 MTCH2 ATXN7 MAS1L SBF2 ALOX5 PGM2 AKAP13 TOR1AIP1 CENPF SDHAF2 FSCN1 FHAD1 ZEB1 HK1 LGALS8 ARHGAP30 CPXM1 ENPP3 TIGAR BNIP3L TOE1 RTTN GCNT2 SIGLEC6 CYB561 MTX2 ZSCAN23 ZDHHC18 MYCBP2 E2F1

Column: 13046_2022_2428_MOESM12_ESM.xlsx-NB4-genes_bound_by_LYL1_at_its_promoter_regions_in_AML_cell_line_NB4
Genes (856): KCNQ4 TMCC1 XAF1 TADA3 SYTL3 ABHD12 SAP30BP TRAF4 CSTPP1 MAGIX AMZ1 LPP FADS3 ODAD1 RAB11FIP1 RGS2 F2RL3 NEIL1 CTNNBIP1 IL18RAP AREL1 THSD7A HVCN1 CHRNE PLEC ARHGAP23 CD244 SMG6 SIK3 OLIG1 VANGL1 GFI1 ATP2C1 LIFR ZNF93 PACSIN2 LGALS12 VCL MMP17 SYT12 RDH5 STX1A PTTG1IP CYFIP2 RNF166 ATP13A2 BBX SLFN12L VAT1 PDP2 DNAI2 DHRS11 PER1 RGL4 RAB37 MAPK14 ABCA13 ANKRD18B AVPR2 ZMIZ1 CERS2 AIM2 FGFR1 SIN3B SEMA4D INAVA WDR45B GAS2L1 SH2D4B MZB1 CD276 DNAJB12 NUP210 TBPL1 STK10 DOK3 SDE2 C1orf105 PTCH1 FBXW8 CHAT PLAAT5 GALNT7 SH3BP5L PPFIA1 JAK1 ATP6V1E2 RAB11FIP3 UCN2 SLC22A15 ADTRP HMBS ATXN7 CLDN14 ST3GAL3 ANXA8L1 TECPR1 KDM4C TIMM10 LGALS2 PLPP3 RTN4 SLC17A9 ROGDI TSPAN16 ST6GAL1 CYP4F3 CPSF4L CTDP1 ZSCAN25 TACC1 ADGRG5 CD82 DAO MAP3K7 CD53 ACSL3 SRBD1 TLR9 LCN6 RFESD CDCA7 CCDC136 DGKZ TYROBP MLC1 NCOA3 PPCDC MYH9 CPA3 HPCAL1 SPATC1L GRK2 SYTL1 RAB26 NPLOC4 ST3GAL1 QPRT FBRSL1 HECW2 ARID5A DNAH14 CCRL2 NLRP3 ZCCHC24 POGZ CDK15 ADCY7 PAFAH2 EXOC3 INPP5D GPN3 IQGAP2 PIK3CG EMID1 GALNS GCNT1 PPIAL4D TOP1MT CTTN SMAP2 GPT2 TREM1 SCUBE1 MAP1LC3B2 KIAA0319L BIN1 TRAF3IP3 CNIH4 FCRL4 CHSY1 PEMT FBXO38 TTC38 NIBAN2 LAPTM5 AK9 FSCN1 TNFRSF14 FGL1 LIMS2 CD248 NFE2 ARHGEF2 ABCA2 CHLSN DUS2 PLCL2 AIFM2 CAT LAX1 FPGS SNRPB2 CREB3L2 LY6E RHOH LRCH1 KRTAP10-11 GUCY2D SPRED2 HSP90AA1 SYK APOD MIDEAS SEC14L2 CDH23 ZC3H18 WT1 FAM117A ATP1A2 LASP1NB PDLIM7 PARVG TMEM94 ADGRE3 HNRNPM LAIR1 FHIP1A SATB2 SEMA5B MARK3 PGBD5 CD300C GLG1 SELPLG CLEC10A NUDT5 ACRBP SIGLEC7 KLHDC8B UNC13D ARF1 YBX2 TAMALIN HMGCL PHLDB1 CBFA2T3 ADIPOQ TFEB PNKD C1QTNF4 SPDYE14 COL4A1 IDNK NOTCH2 PITPNM2 TFAP2E ATP9B HIVEP3 CHD9 ZNRF1 SLC25A24 ACOX2 FCGRT FCGR1A ARHGAP4 P2RX1 ARHGAP22 SYT15 GRAMD1B MIS18BP1 CHST15 ENO2 RCSD1 CTSH CUEDC1 RAB18 MVD PLXND1 ARHGAP25 SEC31B TBC1D2B TRIM8 NFE2L2 PTGDR NHERF1 AQP3 GM2A SLC66A2 ABCB6 TRIB3 ELL3 PLA2G15 LRMDA BCL3 MRPL34 IDH3G C11orf21 F10 POLR1A CDC42EP3 ZNF316 PHF19 FLVCR2 MAP3K8 GRID1 LITAF TOPORS TMEM138 SULF2 ZNF732 CTNNA1 MPP1 SIDT1 CELF2 TPM4 EMILIN1 SAXO5 VAC14 PRDM7 SCAMP2 RXRA RAP1GAP2 IKBKE MISP3 RAB43 MGAT5 C2CD2 GBE1 COL15A1 SERPINB6 SLC45A4 TMEM72 MELTF CPPED1 TMBIM1 PLEKHO2 CORO1A SPRY4 ALOX5AP RAB27A EVPL CDKN1B EFHD2 PLD3 TRIM38 ILKAP PRAM1 ADGRE1 STOM VPS53 LIG3 IL1RAP SSH3 SLC25A37 RASSF4 PIGV MAP2K2 PCIF1 DENND3 SNX20 APPL1 MEF2D STYK1 SMIM3 DPYSL2 CCM2 ICAM3 DENND4B PHC3 LCP1 MYO1F MFAP4 NT5M SPECC1 UPB1 C16orf95 MGLL EMC8 ANK1 MX2 CHI3L1 HHEX FIGNL2 WBP2 SIRPB2 ANKRD44 HDC ELF1 DBNDD1 GRK6 ADD3 ABCA9 GSTM2 MYLK4 ARSG AHCYL2 LAMTOR1 ADGB IL1RN KAZALD1 ARHGEF18 IFRD1 P2RY14 CLCNKB ST8SIA1 ITPKA GCSAML VSIR SPATC1 TNS3 RNPEPL1 ARRB2 SLC38A12 SIPA1 RHEX ZGLP1 RASSF1 CXCR3 SH2B3 SCPEP1 RASSF2 IL31RA KHNYN SMPD3 SLA IL9R SAMD14 ZNF821 PGD NRL SMARCA2 PPEF1 ZNF595 ESYT1 MYO1B SLC14A1 RGS12 BPI CILP2 DYSF LHFPL2 SPPL2B PIK3R1 LIMS1 LGALS3 SSH1 STARD9 RFX8 SMAD3 DUX4 ARTN PHAF1 MYO18A MTFR1 ZYX KRT79 ARID3B ICAM4 IL33R DUSP3 PPIAL4F CCDC86 GRAP STAT3 FHL3 ACOT11 ELF4 ECH1 DAGLB AGXT RAC2 KCTD5 KLF13 STXBP5 NLRC5 ASIC4 GTF3C1 CRTC3 SPN E2F1 CHST12 RPS6KC1 TTC36 EEPD1 SEMG1 ZC3H4 PRMT7 SAG ANPEP PRG2 NTNG2 CDC14A FNTB MAP2K3 CLEC4E FOXK2 ARHGEF7 KRT7 KCNN4 NSMCE1 SLC51A EFHC2 CD8B2 LCE3A IQSEC1 RGS3 MOB1A LMNA PPFIBP2 EPB41 TP53BP2 CAP1 ACSM3 MS4A3 MKRN3 ARL5C KLRK1 EHD1 THUMPD1 MARCHF2 MYO1G GRIFIN GADD45A PNRC2 SLC26A11 SIAE ANXA3 OCSTAMP EVPLL SERPINA1 MOB2 MCF2L2 ABCC1 DAAM1 PCDHGC3 MYB RAPGEF4 ADGRE2 MOB3A CYP2R1 MTMR8 PADI2 FHL1 NMNAT2 IDS HYAL3 LPXN TMIE RNF144A ZDHHC2 CEP63 TPCN1 SPOCK2 RAB24 CLIC4 DLEU7 FCGR2A SIGLECL1 INSC MIGA2 TCF3 ARID3A CNKSR3 KMT2E PPIAL4C TRPM2 ITGB2 RPS6KA1 XRCC1 DHH PPARG HK1 OAZ2 LHX6 NAV3 XYLT1 PI16 RBMS2 FBLN5 KIAA0930 IMPDH2 SUN2 NINJ2 ZNF556 CYP2W1 JADE2 SLC52A3 ARHGAP26 EDDM13 SPNS3 ZC3H12A PIK3CB PRSS57 CD300A DHRS7 ADAM11 RNF149 B4GALT6 NFATC4 ZFPM1 TM6SF1 ATG16L2 TSNARE1 TUBA4A KCNAB2 SPP1 IGFBP7 CDA SRSF10 CXXC5 CDC42SE2 SLC1A5 ARRDC1 PPIAL4G COL4A2 KSR1 SPDYE10 AGTRAP PPP1R18 TBCD LTA4H PPP1R9B ALOX15 PRMT2IP TAB1 H2AZ2 PLAUR WDR81 NDRG1 SIGLEC9 TNFRSF4 TOX2 EPN1 BIN2 NSUN2 WDFY4 LAT2 FMNL1 UBA7 FRMPD2 SLC27A1 ATP2A3 MVB12A GSS MYO1C GHRL LYVE1 RBPJ KIF9 IFNLR1 RIN3 MAS1L DEDD CACNA2D4 ATOSB RGS18 USP3 MPO PRDM10 BICRAL TRAK1 ADPRHL1 MRTFA SRPK2 GAS7 MYRF METTL9 CEACAM21 BAHCC1 GYPC HMGXB3 PPIAL4A ACTN1 OTULIN LHX3 ATG13 CCND3 TG HELZ2 SPAG17 KCNMB3 EFCC1 INTS3 ANXA8 RHBDF1 MAFG MTMR7 C15orf62 NOS3 TSPAN18 DYRK1A FGGY NUDT7 CCL1 PFKFB3 COXFA4 ADAM8 DLGAP4 RNF17 CYBA TRIO LAMB3 NFAM1 CD72 RNF130 PPP1R27 NEIL3 TES PTP4A2 ZAR1L INTS8 PLEKHA7 ZNF124 CDYL SSTR2 LYL1 APCDD1L AHNAK NUP210L MECP2 SLC22A16 MYEOV METTL8 D2HGDH MEF2C AUNIP PHACTR3 NOX5 TREML2 APBB2 PPIAL4H BNIP3L TK2 GMFG SPPL2A TTC39A CTTNBP2 SULT2B1 PDZD7 MGAT4B PRKCD SASH1 BORCS7 VGLL4 NCOR2 SGCE LMO2 NIBAN3 RSPO2 CALR PTPRE ACAD10 RARA ACSBG1 CPXM1 AVIL ALAS1 ITGA4 ZNF792 UBE2V1 MGRN1 RPGRIP1 TNRC18 H6PD LST1 FGR AQP5 LUZP1 SBF1 NIBAN1 CYTH4 MLXIPL USP15 HLX TRABD CECR2 STIM1 IPCEF1 SLC39A3 POLR3B IL17RE GPN1 OPTN EPHA10 GRAPL PPP2R5C MFAP3L TTC7B DUSP2 GHDC CAMP TPT1 VEPH1 AHI1 PLEK PKM TPPP3 MS4A7 SCGB1C2 SVOPL FNDC11 PLCB2 SIGIRR MDGA1 HCST GNB5 PPM1F PPP1R16B GNA15 COX7A2L C12orf42 FOXO3 ADORA2A M1AP KAT8 PCYT1A GTSF1L LGALS1 IGF1R EWSR1 CCDC57 EPN2 ADAP1 ATP6V0A1 CHPT1 UTP25 SH3BP1 S100Z PAM16 TOR1A ANK2 TMEM129 CLEC5A P4HA2 SERTAD2 GNG2 TMEM216 PPP1R15A LRRC41 GSG1 ADGRE5 ITM2A MAD1L1 CXorf65 SPATA25 PRDM11 TIPARP ST3GAL4 TLR1 TSHZ3 ASCC2 FKBP9 TCF12 SEPTIN9 ZNF107 HEPH NFATC2IP ERLIN1 C2orf42 APBB1IP PSAP PCOLCE2 USP6NL TATDN3 ENTPD1
